Source: Rummagene, which extracts columns of genes from supplementary tables. Genes are given as human symbols even where the study used another organism, and not in the table's order.

Genes (5): CDH12 CREB5 NRF1 SMAD2 TRPS1
Column: 42003_2023_5405_MOESM4_ESM.xlsx-Fig_4-Fig_4b
Caption: the graphs and charts showed in the figures are presented in Supplementary Data File **1**  Supplementary Data File 1

Paper: PMC10564889
